Source: Rummagene, which extracts columns of genes from supplementary tables. Genes are given as human symbols even where the study used another organism, and not in the table's order.

Genes (11): IKBKG, CHAT, RNF31, TNF, BIRC3, RIPK3, BIRC2, CASP8, XIAP, PLK1, MAP3K7
Column: crc-24-0136_supplementary_table_2_suppst2.xlsx-Supplementary_Table_2-Supp_Table_2_-_List_of_sgRNAs_and_their_sequences

Genes (62): QRSL1, TBC1D20, BTG1, FZR1, UGP2, FAAP24, ERBB3, VEZT, GABPB1, SLMAP, LAGE3, CHMP1B, CRKL, PPP1R14B, MED23, MPI, TRMT61A, JUN, IKBKG, CENPQ, SLC35B2, USB1, TYMS, MED24, PPA2, UGCG, TNPO1, ZC3HC1, SLF1, VPS53, UBE2H, YAP1, RBM10, AIFM1, LSM10, ATG9A, MAP3K7, ZFP36L1, INTS12, PPP2R2A, TMEM230, ACLY, DHX29, RNF31, NDUFS2, TIAL1, CYB5R4, BNIP1, TFB1M, UFC1, MATR3, SCO2, PMM2, PPME1, WDR73, PAK2, SLC4A7, BRPF1, PGM3, SPNS1, RHOA, GFPT1
Column: crc-24-0136_supplementary_table_5_suppst5.xlsx-Supp_Table_5-Correlated_DGpair-Supplementary_Table_5_-_List_of_142_significant_positively_correlated_drug-gene_pairs

Genes (365): CCDC24, MSMO1, EGR1, CLCA2, SQLE, EDIL3, FUT8, NFKB2, EPSTI1, GCNT1, CXCL1, LRRC8C, TENT5B, DDX60, STC2, CDKN2B, ULBP2, TPRN, NFKBIE, WNT4, HMGA1, CYB561A3, ODAPH, MAFF, SLC2A12, ID3, LAMA3, ACKR3, SHISA2, TLL2, NECTIN1, WNT10A, PROM2, TNFSF18, SLC7A5, SEMA7A, IFIT3, MATN2, BMP4, ALPP, IDH1, DSG3, LIF, FOS, SLC7A8, OTUD1, TJP3, SAMD11, SCNN1A, TGFB2, ANXA9, HBEGF, APOBEC3G, FASN, RTP4, GBP6, PNP, TRAF1, ZNF750, ARHGAP31, ALDH1A3, HEPHL1, EPHA2, HS6ST1, PRDM8, THEM6, DUSP4, SMURF2, SLC7A11, SLC43A3, HMGCS1, ANOS1, HOXC13, FGD3, NNMT, FBLN2, STARD4, KLK7, NRP1, SLC48A1, TP53, IDI1, KITLG, MMD, GNAO1, JAG2, KCTD12, ANKRD22, CD24, OLFML2A, MMP9, CXCL3, CCL2, CCND1, INSIG1, SERPINB2, SH2D5, P2RX6, ANK1, SSH3, PDPN, CLIC3, TNFRSF10D, TACSTD2, S1PR5, CCL28, RARG, BCL2A1, COL5A2, CPA4, CEBPD, SEMA3B, FAM107B, ANKRD2, BDKRB2, BCAM, TSC22D3, SLC1A3, ELF3, DLK2, GRAMD2A, BARX2, PROC, FOXC1, ERP27, CORO1A, HS3ST3A1, SPHK1, OLR1, EPB41L1, RRAD, CERS4, NAT14, MGLL, CD14, CROT, PLAT, CHRNB1, BIRC3, NEDD4L, BMP2, JUND, HACD2, VNN1, SLCO4A1, ITGA5, VSNL1, CYP24A1, GLUL, ASS1, MXRA5, NDRG2, C1QTNF1, GPAT3, MYLK, LAMC2, PMEPA1, TCF7L1, ANGPTL4, PDLIM1, REEP6, ADA, CSF2, RNASE7, IFITM1, RNF144B, CRIP2, SEMA3F, ICAM1, RIN1, PDE5A, PDZK1, NUDT18, HEG1, LRIG1, COL6A2, FBLN1, PSG4, INKA1, PLD1, CALD1, SLC29A3, DSC3, TGFBR2, PPIF, SOX4, CXCL2, FOSL1, TRIM6, CPT1A, SERPINB7, SCD, GDNF, LARGE2, HMGA2, PTPN13, GPC1, SNN, DUSP9, SH3RF2, GDF15, RUNX2, KLHL13, PHLDA1, ETV5, DDIT4, HMGCR, CSF3, C1QTNF6, C1orf74, ADAM8, EFHD1, ARHGEF4, ITGA2, WNT5B, DNER, CITED2, IRF6, KRT14, AP1S2, ZNF362, GPRC5C, KRT19, VAV3, KLHDC8B, LAMA5, PLAAT4, HR, RGMB, GBP1, PCDH7, CACNG4, RHOV, CXCL10, ST6GALNAC2, HTRA3, SERPINE1, KLK10, LYPD3, SACS, SECTM1, TMEM255A, TMEM200A, CXXC5, MAP3K8, FADS3, TGM2, MT2A, CAVIN2, GJB2, CCDC69, NT5E, ETV4, FAM20C, SCG5, ZNF488, IL1R1, SLC29A2, EEA1, KRT5, CA9, TRIM29, STARD5, INHBB, DCBLD2, PRR16, SDCBP2, MMP10, FDFT1, NGFR, CAV1, CA2, ZBED2, SMIM14, NAV3, CD44, MYLIP, KRT16, ATOH8, ALDH1A1, DHCR7, FAM181B, HES2, IL23A, FGFR3, KLK5, DUSP10, SACK1A, TFEB, L1CAM, DLL1, ABI3BP, PCSK9, TRIM22, NECTIN4, ALDH3B1, SYTL1, PDCD1LG2, DLX3, RAB7B, GBP2, FAT2, TP63, CD59, C1R, IFFO2, OASL, CTSS, SQSTM1, MYADM, GCLM, INSYN2B, PTPRU, SREBF1, ID2, ANTXR2, VIM, IFIT2, STAMBPL1, PARD6G, CALML3, FGFBP1, NOG, ADAM19, TGFA, KRT15, SORBS2, PTGES, SNCG, UNC5B, ADAMTS6, FGFR2, KLHL21, NLRP3, DAB2IP, SCARA3, EFNA1, SAT1, GRTP1, ANO8, IFIT1, NTN4, PEG10, TNC, GPNMB, CRACDL, HMOX1, NCOA7, CYP27B1, FSIP1, DUOX1, STEAP4, MMP1, FOXE1, LAMB3, CELSR2, IL24, IL27RA, EPN3, CELSR1, FOSB, GPCPD1, CD274, LRRC7, KRT17
Column: crc-24-0136_supplementary_table_6_suppst6.xlsx-Supp_Table_6_-_DEGs_w_AZD5582-Supplementary_Table_6_-_Differentially_expressed_genes_DEGs_in_AZD5582-treated_cells_compared_to_control; crc-24-0136_supplementary_table_6_suppst6.xlsx-Supp_Table_6_-_DEGs_w_AZD5582-Unnamed_1

Genes (96): ALPP, CXCL8, FUT8, TNFRSF11B, ANXA9, UBE2L6, STEAP4, TRIM22, NFKB2, S100A7, KRT5, CEMIP, TJP3, SLC7A2, GBP1, ALDH1A3, FGF2, GRAMD2A, FAM20C, SNCG, TSC22D3, ID1, SLC9A2, SPRR2D, MMP9, KRT17, CCDC71L, C16orf54, NAV3, FOS, FBP1, AGR2, WNT6, BIRC3, TRAF1, S100A8, CXCL3, COL5A2, LAMC2, ANKRD33B, GDF15, C1R, ALDH3B1, SCEL, CRIP2, ERP27, PSG4, PLAAT4, ELF3, WNT10A, CDKN1C, PTGS2, BCL2A1, FOSB, IL1R2, GBP2, SACK1E, BMF, SERPINB7, KLK5, PRICKLE1, IFIT2, EFNA1, IL23A, FGD3, RARRES1, NNMT, IFITM1, SCNN1A, GPNMB, B3GNT7, BMPER, ARTN, CLIC3, OLFML2A, SLCO4A1, INHBB, CDKN2B, CACNG4, STRA6, IDH1, IL24, SERPINB2, SECTM1, SGPP2, NMU, SPON2, UPK3B, LRIG1, EPN3, SMIM14, SPRR1B, MAP3K14, LFNG, RARG, TNFSF18
Column: crc-24-0136_supplementary_table_6_suppst6.xlsx-Supp_Table_6_-_DEGs_w_AZD5582-Unnamed_9; crc-24-0136_supplementary_table_6_suppst6.xlsx-Supp_Table_6_-_DEGs_w_AZD5582-Unnamed_10

Genes (35): TFPI2, LAMC2, CD82, IL32, IRAK2, GBP4, CXCL10, IL34, IL1B, IL1A, GPRC5B, TNFAIP3, BIRC3, MTSS1, CEMIP, CSF2, EGR2, CXCL8, SAA1, CXCL2, CXCL12, CXCL11, SERPINB2, TRAF1, CXCL1, GBP5, ITGA2, CXCL3, IL6, CCL5, PLAU, RIGI, CITED4, NFE2L3, CD24
Column: crc-24-0136_supplementary_table_6_suppst6.xlsx-Supp_Table_6_-_DEGs_w_AZD5582-Unnamed_18; crc-24-0136_supplementary_table_6_suppst6.xlsx-Supp_Table_6_-_DEGs_w_AZD5582-Unnamed_19

Genes (8): BIRC3, CSF2, MMP9, IL23A, HEPHL1, CCL5, ALPP, TRAF1
Column: crc-24-0136_supplementary_table_6_suppst6.xlsx-Supp_Table_6_-_DEGs_w_AZD5582-Unnamed_27; crc-24-0136_supplementary_table_6_suppst6.xlsx-Supp_Table_6_-_DEGs_w_AZD5582-Unnamed_28

Paper: PMC11551840
